Paper: PMC8313510
Source: Rummagene, which extracts columns of genes from supplementary tables. Genes are given as human symbols even where the study used another organism, and not in the table's order.

Column: main.nxml--Unnamed_0
Caption: costs. No additional healthcare personnel are required; therefore, the associated cost term is zero. **Table 1**  Stored vials in the hub and in the vaccination centres (Si,j,t)HC1C2C3C4C5
Genes (5): C2 C3 C4A C5 FUT1
